Paper: PMC7131892 (part 161 of 222)
Gene lists read by software from the paper's tables and supplementary files (Rummagene). Names were converted to human gene symbols, whatever the organism studied; row order is not kept.

Column: NIHMS1554664-supplement-Sup_DataSet_4.xlsx-GO_ALS_FB-Unnamed_43
Genes (157): ABCC3, ABCG1, ABI1, ACADL, ACP2, ADCYAP1R1, ADPRHL1, ADRB2, AHNAK, AIMP1, AKT1, AMIGO3, APOA2, APOE, ARHGEF19, ARID1A, ARPC1B, ASPH, ATP8B3, AZU1, B3GALT1, B4GALT3, B4GALT4, BCAN, BICD1, BMP10, CACNG7, CARMIL2, CASP2, CCND1, CCNK, CDC16, CDC45, CDH2, CDKN1B, CEACAM6, CHMP1B, CIT, CNR1, CNTN2, COMT, COPA, CORO1A, CPLX1, CTCF, CYP2C19, CYP4A11, DAP, DNMT1, DRAXIN, DRD2, ENO1, EPHA4, ERN2, FAM162A, FCGR1A, FDXACB1, FGF12, FGG, FNBP1, FOXC2, GDF3, GJA1, GNAS, GPR161, GPR55, GSS, HBEGF, HOMER1, HSPB1, HYAL2, IKBKB, IL10, IL1B, INHBA, KBTBD8, KCNC4, KCNJ14, KDR, KIF16B, KIF20A, KIR2DL3, KLHL22, KMT2D, LAMTOR1, LDLRAP1, LRAT, MAD2L2, MAEL, MDP1, MMP2, MR1, MRPS7, MUC4, MYOD1, NAB2, NOD2, NOG, NOS1AP, NPHP1, NPHP3, NPL, NRP1, ODAM, OPA1, OTX1, P2RX1, PAK1, PDE4B, PDE9A, PFKL, PGAM5, PHLDB2, PI4KB, PMAIP1, PPP3CA, PTGIS, QDPR, RAB12, RAPGEF3, RASSF2, RB1, REST, RFX2, RIMS3, RIPK1, RTN4, SEC61B, SETD2, SIRPG, SLC25A12, SLC5A4, SLC7A6, SNPH, SORL1, SREBF1, STUB1, STX1A, SYNDIG1, TACSTD2, TBC1D5, TFRC, TMED2, TOP1, TOR1A, TP53, TP73, TPM1, TRPV4, TSC2, UBE2Q1, UGGT2, VAPA, VPS35, ZBTB38, ZDHHC1, ZFYVE21

Column: NIHMS1554664-supplement-Sup_DataSet_4.xlsx-GO_ALS_FB-Unnamed_44
Genes (156): ABCC1, ABCG1, ACTN4, AHSG, AKR1B1, AKT1, ANP32B, ASPN, ATF1, ATP1A1, AURKA, BCL10, BMP10, C2CD5, CAP1, CAV3, CBLB, CBLIF, CCND1, CD226, CDK19, CDKN1B, CELSR2, CENPF, CENPT, CHEK2, CHPF, CHRNA3, CHST5, CLIP1, CLTA, CORIN, CPEB4, CRKL, CYP2S1, DCSTAMP, DCTN6, DDX41, DRD3, DSP, DUOXA1, EQTN, FANCD2, FBXL5, FBXO7, FGA, FGFR4, FLT3LG, FOS, FOXF1, FSCN1, GABRA4, GDF9, GHRL, GIP, GPD1L, GRM1, HAMP, HAND1, HBB, HOMER2, HTR1B, IGLL5, IL1B, ILF2, IQGAP1, IREB2, IRX5, JUP, KBTBD6, KCNB2, KCNQ4, KLF4, KPNB1, LAG3, LRP1, MAPK8IP3, MESD, MFN2, MIB1, MSH2, MTMR2, MVD, NCK1, NECTIN3, NIBAN2, NR1D1, NSFL1C, PAK4, PARK7, PARP1, PGAP3, PIGU, PIK3R1, PIK3R2, PIP5K1C, PLA2G5, POLG2, POLR3D, POU4F2, PPP2CA, PRKCG, PSEN1, PSMA2, PSMD14, PTHLH, PYCARD, RAB27A, RAMAC, RAMP2, RBCK1, RGS3, RIPK1, RNF103-CHMP3, RPGRIP1L, RPL23, RPL29, RXRA, RYR1, S100A7A, SCG3, SLC10A1, SLC27A1, SLC32A1, SLC5A7, SLC9A1, SPAG11B, SPTBN4, SRP9, ST6GALNAC6, ST8SIA5, STX8, SUCLA2, TBX1, TFR2, TGFB1, THADA, TLE5, TM7SF2, TMBIM6, TMEM38A, TP63, UBE2B, UBE2D2, UBE2R2, UBR5, UGT8, VPS35, WLS, WNT3A, WNT5A, WNT9A, XRCC2, YWHAB, ZEB2, ZNF174

Column: NIHMS1554664-supplement-Sup_DataSet_4.xlsx-GO_ALS_FB-Unnamed_45
Genes (152): ABCB11, ABCG1, ADGRB2, ADORA2A, ALDOA, ALOXE3, ANXA2, AQP9, ARIH1, ARNT, ATF6, BCCIP, BLMH, BMP5, CACTIN, CDC7, CEP104, CERS2, CHRNB4, CHST12, CLCN3, CLDN5, CNOT2, COPB1, CRX, CTCF, CTNND2, CTSL, DAB2IP, DES, DGCR8, DGKI, DLG1, DNAJC7, DOCK1, DRD2, DUSP1, DUSP6, EEF2K, EPHA1, EXOC1, F2RL3, FAF1, FBXL15, FBXO24, FEM1A, FGB, FZD3, GAL, GCK, GCNT7, GNA11, GNPAT, HPN, HRC, HTR2A, HTRA1, ICAM1, ID2, IFT57, IGF1R, IGFBP7, IKZF4, KCNH7, KCNK6, KIT, KLF15, KMT2A, LAMTOR2, LGALS7B, LMOD3, LRP6, LRRK2, MAEA, MDM2, MT3, MTMR9, MYC, MYOCD, NAPB, NDUFS2, NFE2L2, NRGN, NUCB1, NUP88, NUSAP1, OPA1, OSBPL2, OSR1, P2RX7, PARK7, PCNT, PDPN, PGAP3, PGLYRP3, PIK3CG, PIK3R1, PIK3R2, PIN1, PITPNM3, PLAGL2, POLR1C, PPARG, PRKCD, PSEN1, PTGS2, PTPRC, RAC1, RAMP2, RARA, RBX1, RELB, RFTN1, RGS14, RHBDD1, RIPPLY2, RNF207, RPA2, RRBP1, SALL1, SCUBE3, SDHB, SETD2, SFRP2, SLC27A1, SLC38A7, SLC8A3, SMAD3, SMPD3, SRD5A3, SRPRB, ST8SIA3, STAM2, STARD4, STX16, TBC1D21, TBK1, TCF4, TERF1, TRH, TRIM32, TRIOBP, TRMT112, TSNARE1, UBE2B, UBE2G1, VPS18, WNT11, WNT3A, WNT7A, WWC1, ZDHHC3

Column: NIHMS1554664-supplement-Sup_DataSet_4.xlsx-GO_ALS_FB-Unnamed_46
Genes (155): ACTN2, ACTR10, ADRB2, AGL, AGT, AKT1, ALDH1A3, ALOX12B, ALOXE3, APOA2, ARID1A, ARL6IP5, ATG4B, ATG7, ATM, ATOH8, ATP1A1, ATP1B2, ATP2A3, B3GALT2, B4GALT2, BLOC1S6, CA2, CAMK1D, CANX, CBFA2T3, CCL24, CCN2, CCNY, CD209, CDC37, CDH4, CLEC4M, CMTM6, CNGA4, CREB1, CTBP1, DBP, DDR2, DEDD2, DLG4, DLG5, DMC1, DOK1, DRD3, DRD4, DUOX1, EBI3, EIF2AK3, EIF2S1, EP300, EPHA5, ERCC2, EXOC3L4, FBXO44, FGF9, FGFR4, FRMD4B, GALNT5, GDF9, GHSR, GLRB, GNAS, GNS, GPR183, GTPBP2, HGFAC, HIKESHI, HIP1R, HNRNPC, HOMER2, HSP90AA1, IDE, IFI6, IGFBP1, IRF2, IRF4, ITPKB, KALRN, KEL, KLHL26, KLHL29, KNL1, LMAN2, LMOD1, MAD2L2, MAP3K6, MEF2C, MGAT3, MLX, MMP16, MSX2, MTFR1L, MTG2, NCS1, NECAB3, NFATC4, NMU, NOX4, NPTN, NRCAM, NRN1, OPN1SW, OSBPL8, P2RX5, PDGFA, PIK3CG, PIK3R1, PLA2G15, PTPA, PTPN6, PXDN, RABGEF1, RARB, REG3G, RRAGC, RSPO3, S100A8, SCAMP5, SCN4B, SFRP1, SGK1, SHC1, SLC6A11, SLCO4A1, SLIT2, SMAD3, SNAP25, SNAPC5, SRM, SRPRB, STARD3, STING1, SULF1, SVIP, SYT17, SYT5, TAOK2, TBC1D2B, TBX1, TGFB2, TGFBR2, TNNT3, TRPS1, UBB, UBE2B, UBE2I, UBE2R2, UBE2S, VEGFA, WDR5, WIPI1, WNT2, ZC3HC1, ZFYVE27

Column: NIHMS1554664-supplement-Sup_DataSet_4.xlsx-GO_ALS_FB-Unnamed_47
Genes (150): A4GALT, AACS, ABCG1, ADAMTS12, ADNP, ALDH1A2, ALOX12B, ALOX15B, AMH, AS3MT, ASPH, ASTN2, ATP8A2, AVP, BAX, BCR, BDH2, BMP7, BRAT1, BSG, CAMK2D, CAPZB, CASP9, CD3G, CDC37L1, CENPF, CHEK1, CHERP, COBL, CPT1A, CRACR2A, CREB1, CRHR1, CTSC, CTSS, CTSV, CXCL8, CYP2E1, DCTN6, DEFB4A, DNM1L, EDN1, EFEMP1, EIF4EBP2, ELMO1, EMILIN1, EPB41L5, EPHA8, EZR, FA2H, FANCD2, FASTKD2, FBXL15, FBXO5, GABRR2, GATM, GIPC1, HIP1, HNRNPK, HOOK2, HS6ST1, HSP90AB1, HTR1B, ID3, IFT140, IL6, IRF7, ITGAM, KCNJ1, KCTD5, KIT, LARS1, LATS2, LDB1, LGR4, LIN7B, LPL, LRP5, MAP3K8, MAP4K4, MAPKAPK2, MCC, MCIDAS, MDH1B, MEF2C, MET, MFHAS1, MINPP1, MKRN1, MMP14, MRPS12, MTHFD1L, MYH10, NCF4, NECTIN3, NOD1, NOS1AP, NRN1, NRXN1, PAEP, PCSK9, PEDS1-UBE2V1, PHLDB2, PIGO, PIK3R1, PIP5K1B, PLA2G4A, POLR2L, PPARG, PRKAR1A, PTBP2, REEP2, RIPK1, RNF2, ROR2, RPS27A, SEMA5A, SERPINA6, SHANK2, SLC24A1, SLC26A3, SLC32A1, SLC6A2, SLITRK3, SNAP25, SNCA, SORT1, SPTA1, ST3GAL3, STK3, STX18, SYCP3, TEX12, TFEC, TGFB2, TIAM1, TMED7, TMEM97, TNFAIP1, TNNI2, TRIM32, TRPC4, UBN1, UCN, VAC14, VAMP2, VEGFB, YY1, ZIC1, ZNF175

Column: NIHMS1554664-supplement-Sup_DataSet_4.xlsx-GO_ALS_FB-Unnamed_48
Genes (149): ACAN, ADAM17, ADORA1, AGMAT, AGR2, AHI1, AHNAK, AHSG, AKAP8, AMIGO1, ANO3, AP1S1, APAF1, APOE, ARG1, ARHGEF7, ASAH1, AVPR1A, B3GALT1, BAX, BCL2, BLOC1S6, BPNT2, BRAF, CABP1, CADPS2, CCL7, CCNB1IP1, CD96, CDAN1, CDKAL1, CEACAM5, CHRNA6, CLASP2, CUL2, CYP4F2, DHPS, DISP1, DLD, DLG5, DPP6, E2F1, EGFR, EIF2AK4, ERAP1, ERF, ERRFI1, F2RL1, FAM20A, FAP, FGFR4, FMN2, FUT5, FZR1, GALNT8, GBF1, GLCE, GNA11, GRK2, GTPBP4, GYG1, HABP4, HBZ, HELLS, HERC2, HHEX, HOXA1, HPGD, IDH1, IGFBP3, IL10, IL6, INHBA, INMT, ITGAV, ITM2B, ITM2C, KCNC1, KCNMA1, KIF14, KLHL30, LRP1, LRRK2, MAF1, MAP3K1, MCM3, MST1, MYBPH, MYLK2, NAAA, NCK1, NDUFB3, NKX3-1, NRG1, P2RX4, PAX5, PAX9, PHB2, PLA2G6, PLEK2, PLEKHA1, POLR3C, PPID, PRKAA2, PROS1, PROX1, PSMD9, PTPN22, PTPRC, PTPRK, PTPRS, RAB17, RB1, RBCK1, RNF114, SCRIB, SEL1L, SENP6, SERPING1, SESN3, SETX, SH3GLB1, SHANK1, SLC12A1, SLC26A8, SLC2A9, SLC33A1, SLC7A6, SMTNL1, SNAP25, SNX13, SOX15, STARD5, SUCO, SYT4, TATDN2, TCAP, TGFB1, THBS4, TMEM230, TNKS, TRPC4, UBA5, UCP3, VAMP5, WASL, WFS1, WIPF1, ZDHHC16

Column: NIHMS1554664-supplement-Sup_DataSet_4.xlsx-GO_ALS_FB-Unnamed_49
Genes (146): ACADM, ACTN4, ACVR1C, ADORA1, ADRA2A, AGRP, ALDH1A1, AMDHD1, APEX1, ARHGEF2, BRAF, BRF1, BTG2, C1QTNF3, CALR, CAV3, CCL2, CCN2, CDC14B, CDC16, CDH17, CFHR4, CFL2, CLCN7, CLIC5, CNOT6, COL1A1, COLGALT1, CRH, CRYBA1, CTSB, CYP2E1, CYP4F12, DAB2, DAZL, DHX34, DOCK2, DOCK5, DPP6, DSP, ENC1, EPHA2, ESRRA, ETV5, EXTL1, FASLG, FBXW7, FGF1, FGF2, FKBP8, FLRT1, FOS, FOXO1, FXR2, FZD8, GNRH1, GRIK5, HOXA5, IL10, IL12RB1, IL1B, IMPACT, ITM2B, KCNC1, KCNQ2, KIF14, KIF18A, LAMTOR3, LIAS, LIMK1, LIN7B, MAPK1, MELTF, MEP1A, MERTK, MET, METTL18, MFHAS1, MMACHC, MT3, MTMR9, MYH11, MYO18A, NDST4, NDUFA8, NPHS1, NSMCE4A, NUP35, OLFM4, OTOA, OXT, P2RX3, PAX4, PCSK9, PFN1, PGR, PIGG, PIGU, PLEKHA1, PMVK, PNPLA8, PRKD2, RAB18, RGCC, RNF114, RNF138, RPH3A, RPH3AL, SCARB2, SCN3B, SCUBE1, SCYL2, SELP, SERPINA3, SH3GL2, SHANK2, SLC9A1, SLCO1B1, SNAP29, SPAG11B, SPTSSB, SREBF1, STX17, SYNE1, SYT6, TAF12, TBC1D10B, TDRD9, TFRC, TGFB1, TIGIT, TNFAIP3, TNIP1, TOP2A, TP53, TRPV4, UBE2G1, UBE2S, UCHL1, UCN, UCP2, VAMP2, VAV1, WASF2, XRCC6, YIPF2

Column: NIHMS1554664-supplement-Sup_DataSet_4.xlsx-GO_ALS_FB-Unnamed_50
Genes (148): ACAP1, ADA, ADIRF, AGO2, ANP32E, ANXA2, AQP5, ARAP3, ARHGAP32, ARNT, ATP1A1, ATP1B2, ATP6V0D1, ATP6V1G3, AXL, BCL11A, BNIP3, BRSK1, CA9, CACNG5, CACNG6, CBLIF, CCL8, CCNB2, CD47, CDH13, CELF4, CHCHD3, CHSY1, COBL, CRYBA1, CRYL1, CSF3, CXCL12, CYP4A11, DAB2IP, DEPDC5, DOC2B, DUSP12, DUSP19, EEA1, EGF, EIF4G1, EPO, ERP29, ESD, FAT4, FBXO21, FBXO31, FCER1G, FCGR2B, FKBP1A, FZD7, GALNT15, GGA3, GJC1, GLMN, GLS2, GPSM2, GRM2, GZMK, HAMP, HAX1, HIP1, HIRA, HNF1A, HOXB3, HOXB7, IL10, IL2, IL33, INHBC, INPP5F, KAT2A, KLHDC7B, KLHL5, KLKB1, LIPC, LMOD2, LRP4, LRP5, LUM, M1AP, MADCAM1, MAP3K20, METRN, METRNL, MTRFR, MYBPH, NAA60, NHLRC2, NR4A3, NRF1, NUP107, OPRK1, OR51E2, PAK1, PIK3CA, PKD2, PLA2G2D, PLA2G4C, PLCG2, PLPP3, PLXNB1, POLR3C, PPARD, PPP2R1A, PRKCD, PSEN1, PSMC3, PTPN22, RAB34, RARA, RDH5, REC8, REST, RNF43, RXRA, SCGB1A1, SDC3, SGMS1, SHISA2, SIRT1, SIX1, SLC17A7, SLC4A9, SLC7A5, SLCO1B1, SMC3, SPPL2A, STARD6, STK36, STX11, STX1A, SUN2, TCP10L, TGFB2, TSNARE1, TTBK1, TWIST1, UBAC2, UBE4A, UGT8, USP19, WFS1, WNT5A, XPC, ZDHHC22

Column: NIHMS1554664-supplement-Sup_DataSet_4.xlsx-GO_ALS_FB-Unnamed_51
Genes (144): ABCC3, ACVR1, ACVR1B, ADAMTS1, ADORA1, ADRB3, AEBP1, AKR1C3, AKT1, ANGPTL4, ANKLE1, AP1B1, APOA1, APOF, APPL1, ARCN1, ATAD1, BCL2L10, BCO1, BMPR1A, BZW1, CACNG4, CACNG6, CAPN3, CBFA2T3, CBLN1, CCL1, CD40, CDK6, CENPK, CHUK, CRACR2A, CSF3, CTNNA3, CTSC, DBNL, DEFA5, DEFB4A, DLST, DPM3, DRD2, DUOXA1, DUSP19, EGFR, EIF2AK3, ELP4, FBXO11, FBXO31, GABRG2, GAL3ST3, GLB1, GLI3, GLP1R, GRIK2, HIF1A, HMX3, HPCA, HTRA1, HYAL1, IDH3A, IHH, IL1B, ILK, ITGB8, KCTD13, KERA, KIF18A, KLHL10, KMT5B, LGALS1, LLGL1, LLGL2, LMNB1, LRRC4, LUM, MAPK13, MGAT1, MRPL35, MTOR, MXI1, MYH11, NAPA, NCOA1, NCS1, NOG, NRP1, OS9, OTUD4, OXCT1, P2RX4, P2RX7, PANX1, PDPN, PEX12, PIK3R1, PLA2G12B, PLA2G6, PLCG1, PLCG2, PLEKHA4, PLOD3, PPARG, PREPL, PROC, PTAFR, RAB5B, RAC1, RACK1, RANBP3L, RPS6KB1, SEC31A, SEPTIN7, SERPINA1, SGK3, SHANK1, SHC1, SHPRH, SKP1, SLC6A2, SLC7A11, SLCO2B1, SMAD2, SMAD9, SNAI1, SPAG11A, STARD4, STIL, STRADB, SYNGR1, TAOK2, TCN1, TENM3, THBS1, TIAM1, TRIM35, TRPM4, TSG101, UBE2D2, VAV2, VCPIP1, WASHC2C, WDR7, WFS1, WHAMM

Column: NIHMS1554664-supplement-Sup_DataSet_4.xlsx-GO_ALS_FB-Unnamed_52
Genes (142): ACE, ACTN4, ACTR5, ADRM1, APOA5, APOD, ATF3, ATP12A, B3GNT5, BNIP1, BNIP3, C1QBP, CAD, CAMK2D, CASP2, CBX3, CCND1, CD36, CD3G, CDK5, CEBPA, CEP57, CERS1, CFL1, CHSY1, CLEC4A, CNP, COBLL1, CYP27A1, CYP2B6, DCAF8, DEFA4, DNAJC15, DPM2, DUOXA2, EEF2K, EIF4E2, EMP2, EREG, FAM89B, FBXO15, FBXW7, FZD1, FZD3, GALNS, GAS2L3, GATA3, GATA4, GLI3, GPD1, GPLD1, GRHL2, H3-3B, HJURP, HMGA2, HSD11B2, HSPA6, IFT122, INPP5K, IRS2, ITGAV, ITGB2, KASH5, KCNC3, KCNK5, KDSR, KERA, KLHL38, KLK8, LAPTM4B, LGI1, LHX2, LRRK2, MAP3K1, MCPH1, MMP10, MMP9, MPDZ, MYL2, MYO18B, NCK1, NCSTN, NDEL1, NEUROG3, NFE2L2, NFKB1, NUP107, P2RX1, PALM, PAQR3, PCK1, PCSK9, PDGFA, PGAM1, PICK1, PIERCE1, PIK3R2, PLCG1, PLD1, PLOD2, PMAIP1, POLE4, POU4F1, PRKCG, RAB1A, RAB3A, REST, RGS14, RPS15A, RPS6KB1, SCARF2, SCN5A, SDC4, SERPINA12, SFRP5, SIX3, SLC12A7, SLC17A6, SLC17A7, SLC2A9, SLC8B1, SMURF2, SNCA, SORT1, SSC5D, SYTL1, TACR2, TACR3, TCP11, TGFBR2, TLR9, TMEM59, TNNT1, TOM1, TTPA, UBC, UCN, USO1, VEGFC, VRK1, WDR48, XBP1

Column: NIHMS1554664-supplement-Sup_DataSet_4.xlsx-GO_ALS_FB-Unnamed_53
Genes (136): ABCC5, ABHD17B, ACTA1, ADAMTS13, AKAP13, AKNA, ALOX5AP, ANXA2, AP1AR, AP1B1, APOA4, APOE, AQP7, ARPC5, ATG7, ATP1A3, ATP6V0D1, BMP4, BMP7, C1QBP, CAMK4, CAT, CCKBR, CD81, CDK5, CDKN2A, CFD, CHMP2B, CLTA, CLTC, COG3, CREBRF, CYP2F1, CYP4F2, DEFA6, DHX9, DNMT3B, DOCK1, DRD3, DUOX1, DUOX2, ECE1, EGR2, EPO, F12, FABP4, FAF1, FBXO44, FGG, FOXP1, GCKR, GNAS, GRAP2, GRHL3, GRIK5, GRM5, HMGCR, HSPA6, HSPG2, HTR5A, ID2, IL10, IL17A, INTU, IRX5, ISLR2, JUN, KALRN, KBTBD11, KIF14, KLK2, KPNA1, LARGE1, LHX2, MCL1, MEGF8, MFHAS1, MLX, MSX2, MVD, MYBPC3, NBN, NDUFV1, NHERF1, NOLC1, NOS1, NTRK2, NUDT1, PCDH9, PDX1, PHACTR2, PICK1, PIGL, PIK3CG, PIN1, PKD2L2, PLBD1, PLCG2, PNPLA8, PPARGC1A, PRKCD, PRKDC, PTPN22, RAB22A, RAB35, RAB7A, RAD1, RBBP8, RIPK1, RPL26, RPS27A, RPS6KB1, SEC24B, SEC31A, SELP, SH3RF1, SIRT1, SIX1, SKP2, SLC1A6, SNAP25, SNAPIN, SNX16, SOX9, SPTA1, SPTBN2, SRI, ST8SIA3, STRA6, SYCE2, SYNGR1, TBK1, TNFAIP1, TRIP11, UNC13D, ZNF345

Column: NIHMS1554664-supplement-Sup_DataSet_4.xlsx-GO_ALS_FB-Unnamed_54
Genes (135): ACVR2B, AJAP1, APH1A, AQP3, ARCN1, ARID3A, ARPC2, ARPC5, ATRAID, BHLHE40, BMP7, BMP8A, BNIP3, CAPZA3, CBFA2T3, CBL, CCL2, CDC25A, CDO1, CHMP4B, CHP2, CITED2, CLCN2, CLTC, COL16A1, CREB3, CRYAB, CTNND1, CTRB1, CTSK, CWH43, CYP19A1, CYP2A13, CYP2C9, CYP4A11, DEFB1, DLX4, DMC1, DNM1L, DPM3, DRD2, DVL1, EGF, EGFR, EPRS1, EPS15L1, ESR1, F5, FABP3, FBXL5, FGA, FGD3, FHOD3, GHR, GHRL, GML, GPAA1, GSDMD, HHEX, HHIP, HMGA2, HRC, HSPG2, ICAM1, IL23A, ITCH, ITGA4, JUP, KLHDC7A, KLKB1, LACRT, LCE3B, LIN7A, LNPEP, LRPPRC, MADD, MAG, MAPRE3, MAPT, MARCHF1, MED10, MEIOB, MET, MLPH, MRPS9, MTTP, MX2, NBN, NETO1, NR1D2, NUP85, PALM, PAQR7, PARP15, PDE4DIP, PDPN, PIK3CA, PIK3R1, PPARG, PPT1, PTPN23, RAB30, RAB5A, RAD50, RASSF2, RB1, RND2, RNF2, ROR2, RPL23, RTN4, SCGB1A1, SEC24B, SERPINE1, SF1, SHOX2, SLC1A3, SLC1A5, SNAP47, SOD1, SOX9, SPPL3, SPRY1, STX1A, TAB1, TM9SF1, TMEM129, TRPC4, UBE2D3, UGT2A3, VASP, WNT1, WNT7A, WNT9B, ZBTB7B

Column: NIHMS1554664-supplement-Sup_DataSet_4.xlsx-GO_ALS_FB-Unnamed_55
Genes (135): A3GALT2, ACO1, ADARB1, AMN, ARF1, ARHGEF7, BRSK1, CASP9, CAT, CAV3, CDKN1B, CLTC, CPEB3, CSGALNACT1, CTBP2, CTRB2, CTSD, CYP1A1, CYP2A7, CYP2C9, CYP4B1, DLGAP5, DNAJC5, DRD3, DUSP7, ELMO1, ENG, FBXO21, FGB, FLNB, FOXP2, FZD7, GC, GCG, GDF3, HAMP, HSPA8, HSPB2, HTT, IL2, IL27RA, IL4R, IQGAP2, ITGA2, ITGB3, ITGB7, IZUMO1R, JAG1, JPH4, KCNMB4, KIF14, KIT, KLHL28, LALBA, LIMK1, LMO1, LRPPRC, LRRC4B, MACF1, MACROH2A1, MALRD1, MAP2K1, MARCHF6, MPZ, MRPL47, MT3, NCAPD3, NDEL1, NDFIP1, NFKB1, NHERF1, NLGN1, OPALIN, OSBP2, OVOL2, P2RX7, PAK1, PARP9, PDE1B, PDPK1, PINK1, PITX3, PLCD4, PLEKHA8, PRDM9, PRKCD, PSMD2, PTPN6, RAB10, RAG1, RIPK1, RTN4, SCYL1, SEC24A, SERPING1, SH3BP4, SHC1, SHH, SKP1, SLC1A1, SLC4A3, SLC4A4, SLC5A5, SLCO1C1, SLCO2B1, SMAD3, SMAD7, SNED1, SORL1, SPAG11A, SPINK2, SPTAN1, ST3GAL4, STX1B, STX2, STX7, SUFU, SVIP, TCF7L2, TFAP4, TGFB1, TMEM170B, TP53INP1, TRIM2, TSPO, TUBB2B, TULP2, UBE2B, UGT2B28, VIL1, VRK1, WIPF1, WNT5B, XBP1, XRCC3

Column: NIHMS1554664-supplement-Sup_DataSet_4.xlsx-GO_ALS_FB-Unnamed_56
Genes (132): ACTR1B, ADAMTS12, ADRA1D, APBA1, ARPC2, ARRB2, ASS1, ATF6, AVPR1A, AXL, B4GALNT1, B4GALNT3, BIN3, C1QC, CAMK1, CAPZA1, CAPZA2, CASP2, CBARP, CCNC, CD81, CDC25B, CDH13, CEACAM5, CENPH, CNIH3, COL12A1, COX17, CRK, CSNK1A1, CTTN, CYP1A2, CYP2C8, DGAT1, DNMBP, DUSP18, DVL3, EBF3, EEF1A2, EP300, ESRRB, EXT2, FASTKD3, FBXW7, FGF18, GAB1, GDF9, GHRL, GIPC1, HIF1A, HIP1, HNRNPD, HSD11B2, HSPA4, HYAL1, IDE, IL18, KANK1, KCMF1, KCNK1, KCNN2, KCTD2, KLHL3, LCAT, LIF, MAGI2, MAP1A, MAPK3, METTL3, MYPN, NEURL1, NKX3-2, NLGN2, NRAP, OS9, OTX2, OXT, PASK, PCTP, PDCD7, PDIA2, PFN1, PIGP, PIK3C3, PIP5K1B, PLA2G4B, PLBD2, PPARD, PPARG, RAB21, RAB5A, RARA, RBM14, RNF138, RPN1, RSL24D1, SARDH, SCN1B, SDHC, SH2B2, SH3RF1, SH3RF2, SLC1A1, SLC1A4, SLC5A6, SLC8B1, SLCO1B3, SMAD3, SMO, SSC5D, ST8SIA1, STAT3, SUN1, SYT2, TACR1, TAF8, TBC1D9B, TERT, TGFB1, THRA, TMBIM6, TMIGD3, TNFSF13B, TPSAB1, TPX2, TRPM7, TUBGCP6, UGT1A1, UMOD, VIL1, WFS1, ZEB2

Column: NIHMS1554664-supplement-Sup_DataSet_4.xlsx-GO_ALS_FB-Unnamed_57
Genes (129): ADAMTS1, AKIRIN2, AKT3, AMD1, AP4E1, APOD, APOL6, ATP2A2, BCL2L10, BMPR1A, CACNA1A, CALML5, CAMTA2, CAPN10, CAPN3, CAV1, CBX3, CD207, CD300A, CDK5RAP1, CHRND, COL9A1, COPS5, CORO1A, CRTC3, CXCL12, CYP2A6, DOCK3, EIF2AK3, ENDOG, EPS15, ESR1, EZH2, FBXO11, FGF6, FGF9, GALNT1, GAS2, GBP1, GRIK1, HOXD13, HP1BP3, HS2ST1, IDH2, IFT172, IL1A, IL20, ILK, INHBA, INO80, IRS2, KAT2A, KBTBD3, KCTD6, KDELR3, KLHL17, KLHL5, LIG1, LRP4, MACROH2A1, MAP1LC3A, METTL21C, MFAP4, MMAB, MPV17L, NCK1, NPR3, NUP93, OPA1, OTULIN, P2RX1, PCYOX1, PDXP, PIGC, PIGN, PKIA, PLA2G12B, PLEKHA1, PLEKHA4, PLK1, PNPT1, PODXL, PPP1R9B, PRELID3A, PRKCD, PSEN1, PTGES3, PTK2, PTPN12, RAB5A, RAPGEF3, RB1, REC8, RGS14, RIPK1, RLBP1, RNF114, ROBO1, RP9, SCNN1G, SDC2, SEC24D, SERINC1, SERPINF2, SESN2, SH3PXD2B, SHPRH, SIRT4, SLC16A10, SLC25A11, SLC25A23, SLC6A1, SMARCA5, SMC4, SNCA, SPACA7, STAT3, STXBP3, TBK1, TMOD3, TTBK2, TWIST1, UBAC2, VANGL2, VWA2, XDH, YY1, ZBTB16, ZPR1

Column: NIHMS1554664-supplement-Sup_DataSet_4.xlsx-GO_ALS_FB-Unnamed_58
Genes (127): ACAN, ADAP1, ADGRB3, ALDH1A2, ALDH1A3, ALDOA, ANP32B, AQP2, ATP1B1, AXL, AZIN2, BCR, BTBD16, C1QBP, CA4, CACNA1S, CAPZA1, CBR4, CCL2, CCL20, CDK19, CENPA, CHMP5, CNIH2, CNN3, CPLX2, CREBL2, CRK, DDB1, DNAJA3, DNAJC3, DNMT1, DRD5, ECD, F3, FA2H, FOLR1, GALNT5, GCNT2, GDNF, GOLPH3L, GPAA1, GPHRA, GPLD1, GSN, GTF2H2, HDAC3, HEXIM2, HLF, HS3ST3A1, HSPA6, HSPG2, IL6R, IL7R, ITGB3, JAK2, KAT2B, KCNH5, KIF20B, KLHL25, LAMTOR4, LPAR3, LRP2, LRSAM1, MAP1LC3B, MAP2K1, MAPK3, MAPKAPK5, MICAL3, MKLN1, MMP24, MPP2, MTMR4, MTUS1, MUC15, NFATC4, NPC1, NPPA, NRXN2, NUP153, OS9, OSBP, PANK2, PARK7, PDGFRB, PINK1, PITX3, PLA2G12A, PLA2G2F, PLSCR3, PPP3CA, PRICKLE2, PTGIS, RBCK1, RFX3, RPH3A, RPS24, SERPINA1, SERPINF1, SHOX2, SLC29A1, SLC3A1, SLC6A4, SLCO1C1, SMARCA4, SNX6, SOX6, STC2, STX1A, SUOX, SYNGR1, TBC1D26, TERB2, TFPT, TGFB2, TGFBR2, TMPRSS6, TRPC6, TTN, TTYH3, UBE4A, UGT1A1, VTI1A, VWA2, WASF2, WDR59, WIPF2

Column: NIHMS1554664-supplement-Sup_DataSet_4.xlsx-GO_ALS_FB-Unnamed_59
Genes (128): ABCC11, ABL1, ACVR1B, ADD1, AKT1, ALDH5A1, AMBRA1, ARG2, ATG7, ATP8B2, BAIAP2, BCL10, BIRC5, BOK, CAPN10, CCAR2, CD1E, CD40, CDKN2C, CHST9, COX17, CRABP2, CRYAB, CTHRC1, CTSD, DSCAM, DUOX2, EGFR, EPHA7, ERBIN, ERVW-1, FBXO15, FGB, FOS, FOXA2, FOXM1, FOXN1, GALNT2, GJA1, GLT6D1, GPR183, GPR37L1, GRIN1, HAS2, HMGN3, IFI16, IL1R2, IL33, JUP, KAT6B, KCNC1, KLHL33, KNG1, KPTN, LAMTOR1, LCE3B, LRRK2, MAJIN, MALRD1, MAPKAPK2, MCL1, MIS18BP1, MUC17, NHERF1, NOTCH1, NOXO1, NPRL3, NUDT15, ONECUT1, ORC2, OXTR, P2RX1, P2RX7, PALLD, PBK, PCNA, PCSK9, PDCD10, PIGL, PIK3AP1, PLEKHA8, PPP3CA, PRKAR2A, PRKCG, PROX1, PSMB2, PYCARD, RAB3B, RASAL1, RGCC, RGS14, RHBDF2, RND2, RNF13, RNF8, RNLS, RPA3, RPL3L, SCN2A, SCNN1B, SEMA5A, SERPINA12, SGO1, SGPP1, SHROOM3, SIRT1, SLC13A1, SLC16A6, SLC1A2, SNAP47, SV2A, TAOK2, TBC1D20, TCF7L2, TGFBR2, TPM3, TRAP1, TRIM9, TWF2, UBC, UBE3A, UGGT1, UGT1A8, VAV2, VPS18, VSX1, XYLT1, ZMIZ1

Column: NIHMS1554664-supplement-Sup_DataSet_4.xlsx-GO_ALS_FB-Unnamed_60
Genes (125): AACS, ABCG8, ACTA1, ACTR5, ADAM17, ADH4, ADORA1, AGTPBP1, ANAPC2, ANGPT1, ARL6IP1, ASIC1, ASIC2, ASXL1, ATF3, ATP13A2, AZIN2, B4GALNT3, BMP5, BPNT2, CAPRIN1, CCND1, CD3E, CDC16, CERT1, CFD, CHMP2B, CISH, CLCC1, CLCN3, CLCN7, CNIH1, CNIH3, CNR1, COX7C, CSK, CTNNAL1, CUX2, CWH43, CYP11A1, CYP4V2, DACT1, DNAJB9, DOCK9, DRD3, DUSP19, EDNRB, EFNB3, ERVFRD-1, F10, F2R, FBXL4, FGB, GAS1, GATAD1, GCN1, GNAZ, GPR37L1, GRB2, GRM8, H3-3B, HBEGF, HCLS1, HIP1R, HPGD, IL10, IL1R1, ING2, ITGA5, ITGB2, JAK2, KCNK2, KLHDC8B, LAPTM4B, LCAT, LIN7A, MALL, MDH2, MMP1, MPC2, MTTP, MUC3A, NEUROD2, NRP2, NSL1, OTOF, PARD6A, PDCD4, PDGFD, PEMT, PF4, PHOX2B, PIGY, PLA2G5, PLCH1, PPARD, PRMT1, PVALB, RAB11FIP3, RAB32, RBCK1, REG3A, RIPK1, RPS2, RPS6KB1, RTN4, SAR1B, SCN7A, SEC24B, SETX, SHPK, SNCA, SNX8, SNX9, SPOPL, ST6GAL2, STXBP4, SYT8, TRIM36, TRPC4AP, UMOD, USP47, WNT5A, YOD1, YWHAG

Column: NIHMS1554664-supplement-Sup_DataSet_4.xlsx-GO_ALS_FB-Unnamed_61
Genes (123): ABCA12, ABITRAM, ACTG1, ANAPC15, ANK2, ANKRD17, APOB, ARF1, ARL6IP1, ATP6V1B1, BCL2, BCL2L10, BDNF, C1QTNF3, CALM2, CAP2, CAPRIN2, CAST, CCIN, CCNH, CCR1, CD276, CEBPA, CENPF, CENPX, CEP152, CHGA, CLIP1, CSGALNACT1, CYP1A1, DOC2A, EGFR, ELANE, ENO3, ERP29, EXOSC3, FAIM2, FGF1, FOXB1, GALNT6, GCG, GCM1, GHRH, HBB, HERC2, HPSE, ID1, IL10, IL17RC, IL33, IL36R, INPP4B, ITGA2, ITGB2, KCNH5, KCTD17, KPNA2, LARS1, LIN7A, LRRC8A, MAL2, MAP1S, MAP4K2, MAPK14, MAPK3, MAPKAPK2, MARCHF6, MIS18A, MOSMO, MSX1, MUC7, NDEL1, NDUFA5, NFKB1, NKD2, NPR1, NRGN, NRXN1, OCA2, OSGEPL1, P2RY6, P3H1, PABPC1L, PIK3CD, PIK3R3, PKIA, PLCG2, PLEKHA1, PLEKHH2, PNKD, POLH, PPARD, PPAT, PRICKLE1, PTK7, PXDNL, PXYLP1, RAB2A, RACK1, RAPGEF4, RNF130, RNF166, ROR2, RPL13A, RPL6, RPS21, SDC3, SFRP1, SGCA, SLC10A6, SLC12A4, SLC2A9, SOX10, SPESP1, ST8SIA4, TEK, TNFAIP3, TRPM3, UCN, UTS2R, VAMP8, VIP, VPS25

Column: NIHMS1554664-supplement-Sup_DataSet_4.xlsx-GO_ALS_FB-Unnamed_62
Genes (117): ADORA2B, ADRA2A, AGT, AHI1, ALOX5AP, ANGPT1, ARG1, ATP10D, B3GNT7, BACH2, BBS4, BCL2, CAT, CAV3, CBFA2T3, CCNK, CDC25B, CDKN1B, CITED2, CRH, CRK, CSRNP2, CTSS, CUX2, CYP4B1, DAB2IP, DDB2, DDX17, DEFB4A, DLAT, DPP4, DROSHA, EGF, EGFR, ERCC2, FN1, GAB1, GBF1, GCN1, GCNT3, GPR68, GRIA1, GSN, HIP1R, HNRNPD, HPSE, IFT140, IGF2, INO80, INPP5E, KIF18A, KLHL3, KLHL32, KLKB1, KMO, LGALS9, LRRTM1, MAPK4, MLLT3, MRPL24, MUS81, MYOT, N4BP1, NKX2-5, NPHP3, NSMCE4A, OXCT1, OXTR, PADI4, PDGFRB, PGM5, PIH1D1, PIK3R1, PLA2G6, PLIN2, PPP1R9B, PPP2CA, PSEN2, PTTG1IP, RAB10, RAB11FIP4, RANGRF, REST, RIPK2, SELP, SGTA, SHPRH, SKP1, SLC12A5, SLC1A2, SLC44A2, SLC51A, SLC8A3, SLITRK1, SNAP23, SNCA, SNCG, SORL1, SRF, STAG1, STK11, STX12, STX2, STXBP3, SULF1, SYNPO, TERT, THRA, TMCC1, TP53INP1, TRIAP1, TRIP11, TTYH2, UGT1A1, USP6, VPS18, ZSWIM2

Column: NIHMS1554664-supplement-Sup_DataSet_4.xlsx-GO_ALS_FB-Unnamed_63
Genes (117): ABCC10, ACAN, ACER2, AKR1C2, ANK2, APOA1, ARL8B, ASAP2, ASB15, ATG4D, ATRAID, AXL, BCL10, BRAF, CALM2, CAV2, CD40, CD86, CDC16, CDH4, CLTA, CNOT2, CORO1B, CPEB4, CXCR1, DCSTAMP, DIAPH1, DLG2, DNPH1, DOC2B, DUSP8, E2F8, EGFR, FKBP1B, FMN2, FOXC2, GALNT1, GBP3, GLIS2, GPX4, GRM2, GYG1, H3-3A, HCLS1, HECTD2, HTRA2, IDI2, IGFBP5, IHO1, IL11, IL15RA, IL7, KBTBD12, KCNA10, KCNA2, KCTD21, LDLR, LEPR, LMBRD1, MCL1, MELK, MLH3, MUL1, MYF6, NDUFA10, NIPSNAP2, NR2E1, NR4A3, OR5T1, ORC3, PDE5A, PIEZO1, PIK3CA, PITPNM1, PLS1, PLSCR1, PPARGC1A, PPID, PRKD1, PRSS1, PXN, RAB33B, RAD51C, RBPMS2, REST, RIN1, ROR2, RPL4, RPS19, RPS27A, SCAMP1, SDHC, SEC13, SEC23A, SERPINE2, SH3PXD2A, SLC10A6, SLC15A3, SLC30A4, SLC4A11, SLC5A12, SMTN, SNX4, SOCS2, SPRY2, TGFB1, TIRAP, TLR2, TMBIM6, TMTC3, TNFAIP3, TSPO, UST, UTS2R, VANGL1, WNT5A, XYLT1

Column: NIHMS1554664-supplement-Sup_DataSet_4.xlsx-GO_ALS_FB-Unnamed_64
Genes (116): ABCC4, ADRA2A, ADRA2C, AFAP1L1, AMIGO1, ANK2, ANO7, ARNT, ASB10, ASB15, AVP, AVPR1A, B4GALT5, BAIAP2, BLOC1S6, BMF, CALM3, CAV1, CD3E, CDC37, CDCA8, CLEC11A, CNIH3, COX4I1, CREB1, CRHR1, CRYAB, CSF1, CTSB, CXCR2, CYP4V2, DEAF1, DNAJC5, DRD2, EGF, EIF2AK4, EPS15, ESRRB, F12, FBXL5, FGF6, FLT3, FXYD5, FZD4, GALNT2, GBP1, GFUS, HAND1, HECA, HES1, HNRNPK, IL25, INPP5K, IRS1, ITGAM, ITPKA, KIF18A, KIRREL1, KLC1, KLHL17, LAPTM4B, MPV17L, MRPS5, MUCL1, NANOG, NEU2, NEUROD1, NIPSNAP2, NOD2, OR56A4, OSBPL8, OSCP1, OTOF, P2RX3, P2RX4, PDSS1, PFN1, PGF, PIK3CA, PMAIP1, PRDM9, PRKACB, PROC, PSME3, PTPN11, RAB10, RBFOX2, RECQL5, RGMA, RHNO1, RILPL2, RPTOR, RTN4, SAR1B, SDF2, SERPINF2, SLC23A2, SLC27A1, SLC67A1, SPPL3, SPRY4, SRC, SRF, STAM, STING1, STOM, STX1B, TANC1, TBR1, TOP6BL, TRIB1, VEGFA, VEGFB, XPA, YWHAG, ZEB2

Column: NIHMS1554664-supplement-Sup_DataSet_4.xlsx-GO_ALS_FB-Unnamed_65
Genes (115): ABCG8, ACTR2, ADIPOQ, ANKRD17, ANP32B, ANXA2, APOA5, ASB10, ATP6V0E2, AZIN2, B4GALT3, BCL10, BCL6, BEST3, CACNA1B, CACNG2, CADPS, CALM2, CAPN7, CCR7, CDK6, CDKN2C, CENPS, CENPV, CHMP5, CLCNKB, CLEC4M, COPS9, CTSC, DAB2IP, DAG1, DRD1, EGR1, EP300, ERCC2, FBXO25, FBXO44, FCN1, FOXJ1, FZD4, GABARAP, GAL3ST2, GALNT13, GCH1, GGPS1, GPLD1, GPX7, HCAR2, HIPK1, HORMAD1, HRH1, IFT54, IFT57, IGFBP5, IL13, IST1, KANSL1, KCNQ4, KLHL27, LDLRAP1, LMO4, MAG, MAP3K20, MMUT, MTSS2, MYO1C, NDUFA2, NOCT, NPY2R, NUDC, NUMA1, OR5T1, OTUB1, OXT, PAK1, PDGFC, PHF12, PINK1, PLA2G6, PRKAR1B, PROCA1, RAB2A, RELA, RFX4, RIC8A, ROR2, RP1, RPL32, SEC23B, SEMA5A, SLC11A2, SLC22A9, SLC5A7, SLC8B1, SMPD1, SNAP29, SNX19, SPTBN1, ST3GAL5, STOM, SUPT6H, SYNE3, SYNE4, TEK, THY1, TRA2B, TTK, TWIST1, UBB, UBE2B, VEGFA, WASL, WIPF3, XIRP2, ZNF365

Column: NIHMS1554664-supplement-Sup_DataSet_4.xlsx-GO_ALS_FB-Unnamed_66
Genes (116): ABAT, ABTB3, ACHE, ADA, AJAP1, ALDOA, AP2A2, APOA4, ARPC2, ATIC, ATR, BAIAP2, CANX, CAV2, CCNA1, CCNE2, CEP112, CHAF1A, CLSTN3, COPG2, CSF1, CSPG4, CYP39A1, DDC, DLX5, DNM1, DRD1, DRD2, EAF2, EIF2A, FIG4, FKRP, FUT6, GABRA6, GHR, GHSR, GIPC1, GLRA1, GOLGA3, GPR183, GRIN2A, HCK, HES1, HNF4A, HS3ST6, HTR2A, IK, IL2, INCA1, KCNH4, KCTD11, KIF11, KLHL14, KPNA7, LMBRD1, MAP3K10, MFHAS1, MYBBP1A, MYC, NAPA, NAPSA, NCKAP1L, NKD2, NUP43, NUS1, PAK1, PARK7, PIK3R1, PITPNC1, PLA2G4F, PLCE1, PLCG2, POMGNT2, POU3F3, PRKD3, PRKG1, PROX1, PTAFR, PTGIS, QSOX1, RAB3GAP1, RASAL3, RBM46, RELA, RIMS4, RNF138, RTN4, S100A8, SEMA5A, SFRP1, SFRP2, SLC17A7, SLC1A2, SLC2A1, SLC34A1, SLC6A12, SNX10, SNX25, SOX9, SPRY2, SRF, SYTL3, TCP1, TF, TGFBR2, THRSP, TLR6, TMEM129, TNFSF11, TOR1B, TPP1, TRAK1, TRIB1, TRIM32, UBB, UROC1

Column: NIHMS1554664-supplement-Sup_DataSet_4.xlsx-GO_ALS_FB-Unnamed_67
Genes (114): ABCA5, ABLIM2, ABTB3, ADM, ADRA2A, ANO1, AP1M2, AREL1, ARID1A, ARL3, AVPR1B, BMP7, CACUL1, CALCA, CASP9, CAV1, CBLN2, CCNB1, CD247, CDK5, CDKN1A, CNOT6, CNTD1, COL13A1, CORO1A, DNAJC5, DRD1, DRD3, EBI3, EDEM3, EEF1D, EFNA5, EGF, EGFR, EPCAM, ERCC4, F3, FGB, FMN2, FNTA, FOXC2, GABRR1, GIPC1, GNAS, GNE, GOLIM4, GPC6, H3-4, HBEGF, HCST, HNRNPD, ITGA6, KCNIP3, KLHL9, KPNA4, LCP1, LHFPL2, LPIN3, LRP8, LYL1, MEN1, MIA3, MTMR2, MYL2, NPY2R, NSD2, NSG1, OSCAR, PCK1, PDE4B, PDGFD, PLA2G1B, PLCG1, POLR1E, PPP2R3C, PRKCI, PROS1, PTN, PXDNL, RAB3D, RHBDD1, SCN2B, SDC3, SERP1, SH3GL2, SHARPIN, SKOR2, SLC25A12, SLC32A1, SLC38A1, SLC9A1, SMARCC1, SNCA, SNX15, SRC, SRPRA, ST3GAL2, ST6GALNAC5, STRN, STX5, SUB1, TEX14, TLR6, TOR1A, TRAF3, TRIM56, TWF1, UBAC2, UGT1A7, UGT3A1, VASP, VIP, WNT5A, ZNF675

Column: NIHMS1554664-supplement-Sup_DataSet_4.xlsx-GO_ALS_FB-Unnamed_68
Genes (115): ACSL1, ADAMTS8, APOA2, APP, ATP6V0A4, AURKB, B4GALT5, B4GALT6, BAIAP2, BCL2, BECN1, BLOC1S1, BMP4, C1QTNF12, CACNA2D4, CACUL1, CD200, CDX1, CHRNB3, CLSPN, CRISPLD2, CSGALNACT1, DEFB103A, DFFB, DHRS4, DMGDH, DNM1L, EGFR, EPHA4, FCGR3A, FGF1, FLRT1, FMN1, FOXM1, FTCD, FXYD4, FZD8, GABRA5, GBF1, GJA1, GLRA1, HRH3, HSPB1, HYAL1, INKA2, JAGN1, KCNA1, KLHL29, KNL1, KXD1, LEF1, LILRB2, MACF1, MARVELD1, MCOLN1, MIGA2, MYO1A, NCAPH, NDST3, NMUR2, NPY2R, NR0B2, NTRK2, OR13F1, ORC3, OS9, OSBP, OTULIN, OXT, P3H1, PARK7, PCSK9, PDE2A, PDE6H, PDGFA, PEF1, PEX6, PKD2, PLXNA1, POC1B, PPP2R1A, PRKD1, PTGES2, RAC1, RAD51AP1, RNF212, ROBO2, RPS23, RPS3A, RRAGA, RYR2, S1PR1, SALL3, SDC2, SKP1, SLC30A4, SLCO1B3, SNCA, SNX5, SORL1, SOX9, ST14, STK11, TARDBP, TEK, TERT, TGFB1, TMPRSS6, TNFRSF10A, TRH, TRPV6, UBB, VAX2, ZFP36L1, ZNRF3

Column: NIHMS1554664-supplement-Sup_DataSet_4.xlsx-GO_ALS_FB-Unnamed_69
Genes (112): ABCG1, ACOD1, ADRA2A, AGXT, AICDA, AJAP1, AKAP6, ALAD, ANO3, AP1S1, APOA2, ARHGEF2, ATP7B, B4GALT3, BCL2, BCL2L10, BCL6, BCR, BTBD18, C12orf57, CACNA1B, CCDC47, CCDC50, CCK, CDK4, CENPX, COQ10A, CTSL, CYP17A1, DBNL, DMXL2, DNM1, EGF, EIF4G1, ELOVL4, EZR, FGF23, FOXC2, GHSR, GPER1, GRB2, GUSB, HGS, HOXA3, IL1B, IQGAP1, JAK3, JUNB, KCNC4, KDR, KIF16B, KIF5A, LRRK2, LRTM1, MAL, MAP2K2, MAPT, MAVS, MCMDC2, MED7, MOBP, MTHFD1L, MUC20, NDST2, NKD2, NODAL, NOS1AP, NPM1, NUDT15, OR13F1, OTX1, P2RY6, PARVA, PDGFRB, PDHA2, PEMT, PGM5, PITPNM1, PLPP4, POMZP3, PRRX1, RAB3A, RB1, RELB, RFTN1, RNF170, ROR1, RPL23, RPL7L1, RPS26, RWDD1, SEPTIN7, SLC16A1, SLC26A8, SNPH, SOCS3, SOX9, SPRED2, STX3, SYCP3, TENM4, TF, TGFA, TGFB2, TIMP4, TLX2, TRIM21, TRPA1, TXNDC12, UGCG, VIL1, ZFP36L1

Column: NIHMS1554664-supplement-Sup_DataSet_4.xlsx-GO_ALS_FB-Unnamed_70
Genes (112): ACVR1B, ADAM19, ADAMTS8, ADRA2A, AFG1L, AKAP6, AKT2, ALDH1A1, ARF6, AXIN1, BCR, BMP2, C14orf39, CALB1, CAV1, CBX3, CD86, CDC6, CDH13, CDIP1, CDK1, CHST14, CLCA2, CLTC, CXCR2, DEFB103B, DNAJC6, ECPAS, EIF2AK3, ETV3, FABP1, FMN2, FZD1, GBGT1, GLI3, GLP1R, GNRH1, GORAB, H2AC25, HIP1, HOXA5, ITGAV, ITPR2, KBTBD13, KCNJ1, KIF3A, KLF2, KPNA5, LEP, LPAR1, LRP1, LRRK2, MAPK14, MB, MCM9, MEN1, MRPS28, MYD88, MYRIP, NCKIPSD, NCS1, NPTN, NSG2, OBSCN, P2RX7, PCGF6, PDGFA, PIGZ, PIK3CD, PINK1, PJA2, PLAAT4, PLD2, PRKRIP1, PRRT2, PTPN1, RB1, RCN2, RDH13, RELN, RGS2, RHO, RNF2, RPS29, RTN4, SAPCD2, SCG3, SCN2B, SEC24B, SFRP5, SHTN1, SLC16A10, SLC32A1, SLC6A1, SMTNL1, SNCA, STK16, SYNGR2, SYT10, TBC1D2, TDO2, TFCP2L1, TFDP2, THOP1, TMED3, TMEM106B, TNIP1, TRIM72, TRPM7, UCHL1, WEE2, ZEB1
